Gene lists read by software from the paper's tables and supplementary files (Rummagene). Names were converted to human gene symbols, whatever the organism studied; row order is not kept.

Genes (45): DGAT1, INPP4B, NME1-NME2, UGP2, CEPT1, POLK, UPB1, MAN2A2, PRMT1, RAD23B, ADH1C, CXCL13, DGKE, CYP1B1, GSR, ABAT, MIF, PCK2, WLS, ALOX5, NDUFB2, PGM2L1, SMC1B, GBA1, DHDH, PLD3, GALM, RFC5, UGT1A7, POLR2G, PYCR2, TGFB1, SRD5A1, HS3ST1, SETDB1, CBS, HSD17B10, ALDH3A2, PPAT, CYP1A2, MPST, CD247, GAPDH, ST3GAL1, TNFAIP2
Column: thnov10p7002s2.xlsx-S11-Unnamed_35
Caption: Supplementary tables  Click here for additional data file

Genes (42): SFN, TNIP3, UGT2B4, HAVCR2, LTA4H, PIKFYVE, CYP2A6, IDH1, DHRS3, GBA2, IL10, PLD1, TST, CETN2, CYP1B1, RPA1, ALDH1B1, ADH7, PYCR1, SRD5A2, MGAT2, GPI, POLR2H, AK9, HS3ST2, NDUFB3, POLN, PEX11G, PRMT2, CYP19A1, UGDH, DGKB, SETDB2, AGXT2, ST3GAL2, GAPDH, GAPDHS, PDHA1, TYMP, PLD4, CYP2A13, SELENOM
Column: thnov10p7002s2.xlsx-S11-Unnamed_36
Caption: Supplementary tables  Click here for additional data file

Genes (41): SVIL, MCCC1, MICB, POLR2I, GAPDHS, RPA2, CYP2D6, RAD23A, FOXP3, CYP4F2, DHRS4, CTH, PRMT3, HS3ST3B1, CYP7A1, ADH4, LDHAL6A, RMI1, INMT, GALK1, IDH2, UGT8, DOCK2, GSK3B, PIP4K2C, B4GALT6, GCK, PRODH, PEX13, B4GALNT1, PDHA2, NDUFB4, ENTPD3, PLD2, UGT2A2, SRD5A3, FUT8, UPP2, UBD, DGKH, SETMAR
Column: thnov10p7002s2.xlsx-S11-Unnamed_37
Caption: Supplementary tables  Click here for additional data file

Genes (41): IL4I1, SLC2A14, ENTPD8, GAL3ST1, SDS, PEX14, GUSB, UPP1, PRMT5, B4GALT1, RMI2, DHRS4L2, GALT, MYH11, B3GALT4, ICOS, ADH5, SUV39H1, PDHB, UGT2A1, GCK, GLB1, STAR, HSD11B1, GPI, RPA3, PGD, POLR2L, CYP4F3, PIP4K2A, PLD3, LDHAL6B, MCCC2, NDUFB5, HS3ST3A1, XPA, IDO1, DGKG, ALDH4A1, APC2, PDCD1
Column: thnov10p7002s2.xlsx-S11-Unnamed_38
Caption: Supplementary tables  Click here for additional data file

Genes (40): SPI1, UCK1, POLR2J, GZMK, HCCS, NDUFB6, UGT2A3, B4GALT2, PIP4K2B, ST8SIA5, PDCD1, CBR1, AOC1, G6PD, GZMA, SDSL, UGT8, DDB1, DHRS9, SUV39H2, ENTPD1, GOT1, GALE, AUH, PDHX, PRMT6, AGT, ADH6, LTC4S, TOP3A, HK1, PLD4, XPA, SLC25A20, HS3ST5, LDHA, ALDH18A1, STS, LPCAT2, DGKQ
Column: thnov10p7002s2.xlsx-S11-Unnamed_39
Caption: Supplementary tables  Click here for additional data file

Genes (39): ACAT2, GOT2, NDUFB7, LCAT, PDK1, CP, TRAF3IP3, B4GALT1, CD8A, SPON1, GZMH, B4GALT3, POLR2J3, GALC, ST3GAL5, LDHB, CBR3, HK2, SULT1E1, SRR, DDB2, KMT5C, CANT1, HDAC1, TXNDC12, PRMT7, XPC, ALDH3B1, LAP3, TOP3B, CAT, HMGCL, PMM2, LPCAT1, UCK2, UGT2B17, GGT1, DGKK, PLCB1
Column: thnov10p7002s2.xlsx-S11-Unnamed_40
Caption: Supplementary tables  Click here for additional data file

Genes (38): HDAC2, PAFAH1B1, NDUFB8, DGAT1, PMM1, PLA2G10, ST6GAL1, CD84, GAL3ST1, UGT2A1, RPA1, ALDH3B2, SLC33A1, FASLG, HEPH, ERP29, HK3, UGT2B11, ENTPD4, UCKL1, P4HA2, ACAA1, CUL4B, CENPH, GPX6, PLCB2, GGT5, TGFB1I1, POLR2J2, RNMT, HMGCLL1, LDHC, BLM, KMT5B, SULT2B1, PDK2, FUT8, GPI
Column: thnov10p7002s2.xlsx-S11-Unnamed_41
Caption: Supplementary tables  Click here for additional data file

Genes (37): SETD7, OXCT1, DGAT2, ENTPD5, GPX7, PLA2G2D, HK1, PLCB3, FXN, MND1, RPA1, PAFAH1B2, CUL4A, GMPPB, UGT2B28, HKDC1, EHHADH, CD37, HSP90B1, ST6GAL2, UGT2A3, PDLIM3, UGT1A1, MAD2L1, P4HA3, NKG7, TK2, EZH1, POLR2K, ARSA, B4GALT2, GPX6, NDUFB9, PDK3, RPA2, MDH1, ALDH1A3
Column: thnov10p7002s2.xlsx-S11-Unnamed_42
Caption: Supplementary tables  Click here for additional data file

Genes (35): SETDB1, RPA2, MGAT3, EZH2, GPX2, PLCB4, CD3E, HSPA5, BATF2, ALDH3A1, B4GALT3, PDK4, HK2, CCNH, ACOX3, P4HA1, OXCT2, ENTPD6, PLA2G2E, SMAD2, NEU1, UGT1A10, PAFAH1B3, LDHA, MOGAT3, GPX7, TNFSF13B, POLR3A, TK1, GMPPA, UGT1A6, NDUFB10, MDH2, RPA3, UGT2B17
Column: thnov10p7002s2.xlsx-S11-Unnamed_43
Caption: Supplementary tables  Click here for additional data file

Genes (36): ACOX1, GPX2, HYOU1, NEU3, SDS, GMDS, LDHAL6A, SMAD3, GPX3, UBASH3A, RPA3, AACS, PDP1, SHMT1, UMPS, MAOB, BRIP1, NDUFB11, UGT1A4, HK3, PLA2G3, SYNPO2, UGT2B11, ERCC3, B3GNT2, MGAT4A, UGT1A3, LIPG, NUDT16, TIGIT, PRDM2, RBX1, PRODH2, PLA2G7, PLCD1, POLR3B
Column: thnov10p7002s2.xlsx-S11-Unnamed_44
Caption: Supplementary tables  Click here for additional data file

Genes (33): SMS, RPA4, PDP2, E2F7, ERCC2, MPI, NEU4, ACADSB, MSRB3, PLCD3, ACAT2, NDUFC1, SMAD4, LDHAL6B, MAOA, SDSL, LRAT, POLR3C, MGAT4B, UGT1A1, LIPC, PRDM6, UGT2B28, UGT1A4, ITPA, HKDC1, GOT1, GPX1, GPX3, PLA2G2F, PAFAH2, B4GAT1, TBX21
Column: thnov10p7002s2.xlsx-S11-Unnamed_45
Caption: Supplementary tables  Click here for additional data file

Genes (33): GPX5, EOMES, POLR3D, NEU2, PKLR, SMYD2, PRDM9, XDH, PLCD4, GOT2, UGT1A5, LDHB, FCSK, PLA2G12A, PDIA2, UGT1A3, ACAT1, PROS1, KIF18A, GLB1, MUS81, AOX1, UGT1A6, MGAT4D, GCDH, NDUFC2, IL21R, CHST6, CEL, MCM2, GPX1, LDHA, GTF2H1
Column: thnov10p7002s2.xlsx-S11-Unnamed_46
Caption: Supplementary tables  Click here for additional data file

Genes (31): SRM, ACSBG1, PRDM7, UGT2A1, HMGCS1, EDNRA, POLR3E, PKM, GTF2H2, LDHAL6A, UGT2B10, NDUFC2-KCTD14, PNPLA2, AIM2, PLA2G12B, MGAT5, GLA, MCM3, FPGT, LDHC, B4GALT4, UGT1A6, EME1, PDIA4, HOGA1, NUDT2, GPX5, PLCE1, GPX8, CD3G, UGT1A4
Column: thnov10p7002s2.xlsx-S11-Unnamed_47
Caption: Supplementary tables  Click here for additional data file

Genes (30): PLCG1, AKAP12, CAMKMT, MGAT5B, GPX4, PDIA6, ETV7, UGT1A7, ACAP1, SDHA, GTF2H3, LDHAL6B, B3GNT7, MCM4, GFUS, POLR3E, FH, GMPS, UGT2A3, PNPLA3, GPX8, PLA2G1B, SUV39H1, DAO, UGT1A9, EME2, UGT1A1, PANK1, HMGCS2, ACSBG2
Column: thnov10p7002s2.xlsx-S11-Unnamed_48
Caption: Supplementary tables  Click here for additional data file

Genes (28): PLB1, UGT1A3, GMPR, SDHB, LDHB, PSD3, POLR1C, GTF2H4, THEMIS, MCM5, ITK, CPT1C, ERCC4, TMLHE, CHST1, UGT1A8, ODC1, PLCG2, SUV39H2, CYP2E1, SPOCK2, UGT2B7, PCK1, UGT2B17, PNLIP, L3HYPDH, MGAT4C, PLA2G5
Column: thnov10p7002s2.xlsx-S11-Unnamed_49
Caption: Supplementary tables  Click here for additional data file

Genes (25): LDHC, UGT1A10, POLR3K, MCM6, GMPR2, PCK2, PNLIP, CYP2J2, CD8B, TNS1, PNLIPRP1, SRM, UGT1A9, CD226, PLCZ1, GNLY, ST3GAL3, ECI1, PLA2G2A, GTF2H5, ALDH2, SDHC, UGT2B10, ERCC1, UGT2B11
Column: thnov10p7002s2.xlsx-S11-Unnamed_50
Caption: Supplementary tables  Click here for additional data file

Genes (24): UGT1A9, SMS, MDH2, GDA, CHST2, PLCH1, PDHA1, SDHD, JAM3, PLA2G2C, UGT2A1, ALDH3A2, GPR171, IKZF1, CDK7, SLX4, UGT1A8, PLA2G2D, MCM7, UGT2B28, CYP2U1, ECI2, POLR1D, PNLIPRP2
Column: thnov10p7002s2.xlsx-S11-Unnamed_51
Caption: Supplementary tables  Click here for additional data file

Genes (22): UGT1A5, PNLIPRP3, MPC1, UQCRFS1, PDHA2, CCNH, PLA2G4E, ALDH1B1, MDM2, CYP4A11, GUK1, PNPLA4, PDZRN3, UGT2B7, UGT1A6, PLCH2, WDHD1, UGT2A2, CHST4, KLRC1, RRM1, POLR3H
Column: thnov10p7002s2.xlsx-S11-Unnamed_52
Caption: Supplementary tables  Click here for additional data file

Genes (23): CYP4A22, PLA2G4A, MYC, DDR2, UGT2A3, PKM, IMPA2, SLAMF6, UGT1A4, GBP4, LIPF, ALDH9A1, CYP2C19, UGT1A10, PPIB, POLR3GL, ST3GAL1, GPR174, UGT2B15, RRM2B, PANK1, MT-CYB, PDHB
Column: thnov10p7002s2.xlsx-S11-Unnamed_53
Caption: Supplementary tables  Click here for additional data file

Genes (24): PFKFB1, KLRC3, ADH1A, HMGCS2, POLR3G, JMJD7-PLA2G4B, ERCC5, CYC1, RBP2, LPL, IMPA1, RRM2, CGAS, UGT1A8, UGT1A1, LYZ, BBOX1, UGT2B10, PC, ST3GAL2, CYP4F8, PKLR, UGT1A7, GADD45B
Column: thnov10p7002s2.xlsx-S11-Unnamed_54
Caption: Supplementary tables  Click here for additional data file

Genes (21): RDH10, ATM, UQCRC1, ALOX12, UGT2B11, AGK, UGT1A5, RRM1, PLA2G4B, UGT1A3, PRF1, POLR3F, BPNT2, ADH1B, NLRP3, PFKFB2, SGCE, PLOD1, PCK1, UGT2B4, ERCC1
Column: thnov10p7002s2.xlsx-S11-Unnamed_55
Caption: Supplementary tables  Click here for additional data file

Genes (21): UGT2A2, POLA1, MCEMP1, ERCC4, UQCRC2, ORC1, UGT2B10, PFKFB3, ADH1C, RDH11, CR1L, SP140, CDIPT, PLOD2, PCK2, PLA2G4C, UGT2B15, RRM2B, MGLL, IRAG1, ALOX12B
Column: thnov10p7002s2.xlsx-S11-Unnamed_56
Caption: Supplementary tables  Click here for additional data file

Genes (22): UGT1A9, COMT, PDHA1, PLOD3, ISY1, LIG1, RRM2, UQCRH, MOGAT1, NLRC3, ORC2, SH2D1A, RDH12, PLA2G4D, POLA2, UGT1A7, PFKFB4, ADH7, WFDC1, UGT2B17, POLR3G, ALOX15B
Column: thnov10p7002s2.xlsx-S11-Unnamed_57
Caption: Supplementary tables  Click here for additional data file

Genes (22): CYP2B6, COLGALT1, UGT2B4, MOGAT2, PFKL, PLA2G4F, FOXP3, UQCRHL, UGT2B7, ORC4, DGUOK, ADH4, PDHA2, INPP1, NLRC3, UGT2B28, PRIM1, FBLN1, RDH16, CCL5, HSD17B3, ERCC8
Column: thnov10p7002s2.xlsx-S11-Unnamed_58
Caption: Supplementary tables  Click here for additional data file

Genes (21): ERCC6, CYP2C8, UGT2B4, POLR1A, PFKM, PLA2G6, CCR5, PRIM2, UGT1A10, COLGALT2, PDHB, KLRC2, GLA, RDH5, ORC5, ADH5, UQCRB, UGT2A2, INPP5K, FMO5, TRAT1
Column: thnov10p7002s2.xlsx-S11-Unnamed_59
Caption: Supplementary tables  Click here for additional data file

Genes (19): MAOB, ADH6, UQCRQ, INPP5J, PLB1, CYP3A5, PC, UVSSA, PFKFB1, TARP, PFKP, CLEC5A, UGT1A8, POLD1, UGT2B7, CYP2C9, POLR1B, CYTH4, RDH8
Column: thnov10p7002s2.xlsx-S11-Unnamed_60
Caption: Supplementary tables  Click here for additional data file

Genes (18): PGAM1, XAB2, ALDH2, UGT1A5, INPP5A, RETSAT, POLD2, UQCR10, AMOTL1, EPHX2, POLR1H, TTC24, SLA, ARHGAP11A, PFKL, FZR1, PLAAT3, AKR7A2
Column: thnov10p7002s2.xlsx-S11-Unnamed_61
Caption: Supplementary tables  Click here for additional data file

Genes (18): POLD3, POLR1F, RPE65, AKR7A3, ANAPC5, MINPP1, PGAM2, GPR84, LPCAT2, UGT2B15, PFKM, AKT3, UQCR11, ALDH3A2, MMS19, SCML4, ALOX15, SLAMF8
Column: thnov10p7002s2.xlsx-S11-Unnamed_62
Caption: Supplementary tables  Click here for additional data file

Genes (16): RAD51, CNRIP1, SCARB1, ALDH1B1, SLAMF1, ITPKB, UGT1A7, POLR1E, HLA-DOB, PGAM4, POLD4, PFKP, ALDH3B1, COX10, IFNG, LPCAT1
Column: thnov10p7002s2.xlsx-S11-Unnamed_63
Caption: Supplementary tables  Click here for additional data file

Genes (17): LILRB4, ITPKA, CD6, ZBED2, ALDH3B2, MT-CO3, POLE, ALDH7A1, CPE, RAD51B, LPCAT4, SDF2L1, PGK1, POLR2A, ANAPC11, PGAM1, UGT2B4
Column: thnov10p7002s2.xlsx-S11-Unnamed_64
Caption: Supplementary tables  Click here for additional data file

Genes (16): PLK1, CXCL10, PGK2, MT-CO1, RAD51D, LPCAT3, UGT1A1, UGT2A2, ZBP1, MAP1B, PGAM2, ALDH1A3, POLR2B, POLE2, ALDH9A1, ITPKC
Column: thnov10p7002s2.xlsx-S11-Unnamed_65
Caption: Supplementary tables  Click here for additional data file

Genes (14): ALDH3A1, LYPLA1, UGT1A10, ATR, DMC1, PGAM4, PGM1, POLR2C, RBP1, POLE3, CYP1A2, MT-CO2, ITPK1, PLEK
Column: thnov10p7002s2.xlsx-S11-Unnamed_66
Caption: Supplementary tables  Click here for additional data file

Genes (14): SAMSN1, IPMK, PRKDC, PLA2G15, PGK1, PGM2, UGT1A3, CD38, CYP2E1, ADH1A, POLE4, XRCC2, COX4I2, POLR2D
Column: thnov10p7002s2.xlsx-S11-Unnamed_67
Caption: Supplementary tables  Click here for additional data file

Genes (15): FOXF2, CYP2C8, UCK1, POLR2E, ADH1B, IPPK, CST7, PGK2, RAD21, PKLR, LYPLA2, XRCC3, UGT1A4, COX4I1, UBASH3A
Column: thnov10p7002s2.xlsx-S11-Unnamed_68
Caption: Supplementary tables  Click here for additional data file

Genes (15): POLR2F, RB1, ADH1C, MIOX, PNPLA6, RAD52, COX5A, LAIR1, PKM, PGM1, UCK2, CD27, UGT1A5, CYP2A6, SORBS2
Column: thnov10p7002s2.xlsx-S11-Unnamed_69
Caption: Supplementary tables  Click here for additional data file

Genes (14): PNPLA7, ALDH6A1, COX5B, UGT1A6, RBL1, PGM2, SLC2A2, RAD54L, ADH7, CD48, POLR2G, ZCCHC24, UCKL1, CXCR6
Column: thnov10p7002s2.xlsx-S11-Unnamed_70
Caption: Supplementary tables  Click here for additional data file

Genes (13): RBL2, ADH4, TPI1, NT5C2, PKLR, ZNF704, UGT1A7, GZMB, GPCPD1, COX6A1, RAD54B, POLR2H, CD3D
Column: thnov10p7002s2.xlsx-S11-Unnamed_71
Caption: Supplementary tables  Click here for additional data file

Genes (12): CCND1, CHAT, NT5C1A, POLR2I, BIN2, ADH5, SIRPG, UGT1A8, COX6A2, ARMCX1, SLC25A11, BRCA1
Column: thnov10p7002s2.xlsx-S11-Unnamed_72
Caption: Supplementary tables  Click here for additional data file

Genes (10): DIXDC1, ADH6, ZAP70, NT5C1B, ACHE, SLC2A2, COX6B1, BTK, POLR2L, UGT1A9
Column: thnov10p7002s2.xlsx-S11-Unnamed_73
Caption: Supplementary tables  Click here for additional data file

Genes (11): SLC37A4, CHKA, SKP1, UGT2A1, NT5C, RAD50, SSTR1, ZNF831, DOK2, COX6B2, POLR2J
Column: thnov10p7002s2.xlsx-S11-Unnamed_74
Caption: Supplementary tables  Click here for additional data file

Genes (11): NT5M, ITK, SKP2, MRE11, CHKB, THRB, UGT2A2, POLR2J3, TPI1, CRTAM, COX6C
Column: thnov10p7002s2.xlsx-S11-Unnamed_75
Caption: Supplementary tables  Click here for additional data file

Genes (10): UGT2A3, CD2, NBN, C3orf70, COX7A1, BUB1, IL12B, PHOSPHO1, POLR2J2, NT5C3A
Column: thnov10p7002s2.xlsx-S11-Unnamed_76
Caption: Supplementary tables  Click here for additional data file

Genes (10): P2RY10, CXCR3, BUB1B, PKIB, PCYT1B, POLR2K, COX7A2, NT5C3B, UGT2B10, RBBP8
Column: thnov10p7002s2.xlsx-S11-Unnamed_77
Caption: Supplementary tables  Click here for additional data file

Genes (10): PCYT1A, TFDP1, CNN1, CXCL9, NT5C1B-RDH14, UGT2B11, POLR3A, COX7A2L, TNFRSF9, MUS81
Column: thnov10p7002s2.xlsx-S11-Unnamed_78
Caption: Supplementary tables  Click here for additional data file

Genes (10): POLR3B, CYTIP, COX7B, SYTL5, UGT2B15, PLAAT4, TFDP2, SELENOI, EME1, NT5E
Column: thnov10p7002s2.xlsx-S11-Unnamed_79
Caption: Supplementary tables  Click here for additional data file

Genes (10): ETNK1, UPP2, EME2, POLR3C, DACT1, HEATR9, COX7B2, UGT2B17, TGFB1, SNX20
Column: thnov10p7002s2.xlsx-S11-Unnamed_80
Caption: Supplementary tables  Click here for additional data file

Genes (10): TGFB2, ETNK2, POLR3D, UGT2B28, UPP1, ZBP1, COX7C, GEN1, SP140, SYNPO
Column: thnov10p7002s2.xlsx-S11-Unnamed_81
Caption: Supplementary tables  Click here for additional data file

Genes (10): GAS1, PCYT2, POLR3E, UBD, FANCA, UPRT, COX8C, UGT2B4, ZBTB32, TGFB3
Column: thnov10p7002s2.xlsx-S11-Unnamed_82
Caption: Supplementary tables  Click here for additional data file

Genes (9): FANCB, POLR3E, DPYD, UGT2B7, DPYSL3, ETNPPL, COX8A, TP53, IFI30
Column: thnov10p7002s2.xlsx-S11-Unnamed_83
Caption: Supplementary tables  Click here for additional data file

Genes (10): IL12RB2, AOX1, DPYS, CCDC80, FANCC, C1QA, COX11, POLR1C, TTK, PEMT
Column: thnov10p7002s2.xlsx-S11-Unnamed_84
Caption: Supplementary tables  Click here for additional data file

Genes (10): CYP2S1, BRCA2, ZAP70, POLR3K, WEE1, COX15, UPB1, GPR18, CDS1, TSPYL5
Column: thnov10p7002s2.xlsx-S11-Unnamed_85
Caption: Supplementary tables  Click here for additional data file

Genes (9): DCHS1, CDS2, IRF8, COX17, YWHAB, ENPP1, DTHD1, POLR1D, FANCD2
Column: thnov10p7002s2.xlsx-S11-Unnamed_86
Caption: Supplementary tables  Click here for additional data file

Genes (9): ZNF683, POLR3H, PTDSS1, EVI2B, SOBP, ENPP3, ATP5F1A, YWHAE, FANCE
Column: thnov10p7002s2.xlsx-S11-Unnamed_87
Caption: Supplementary tables  Click here for additional data file

Genes (10): PTDSS2, TXNRD1, HSD17B6, TIGIT, FANCF, YWHAG, ATP5F1B, POLR3GL, GPR171, AOC3
Column: thnov10p7002s2.xlsx-S11-Unnamed_88
Caption: Supplementary tables  Click here for additional data file

Genes (10): SDR16C5, PISD, AOAH, POLR3G, TXNRD2, NDN, ATP5F1C, YWHAH, FCRL3, FANCG
Column: thnov10p7002s2.xlsx-S11-Unnamed_89
Caption: Supplementary tables  Click here for additional data file

Genes (8): FANCI, POLR3F, TBC1D10C, YWHAZ, KCNJ10, ATP5F1D, PGS1, TXNRD3
Column: thnov10p7002s2.xlsx-S11-Unnamed_90
Caption: Supplementary tables  Click here for additional data file

Genes (9): CCL4, POLA1, BRIP1, SMAD9, BCL2L14, RRM1, CRLS1, ATP5F1E, ZBTB17
Column: thnov10p7002s2.xlsx-S11-Unnamed_91
Caption: Supplementary tables  Click here for additional data file

Genes (8): MCC, RRM2B, NKG7, POLA2, SMC1A, ATP5PO, FANCL, CRTAM
Column: thnov10p7002s2.xlsx-S11-Unnamed_92
Caption: Supplementary tables  Click here for additional data file

Genes (9): PRIM1, CDC7, RRM2, FANCM, MT-ATP6, CLMP, SLAMF1, LPGAT1, SLAMF6
Column: thnov10p7002s2.xlsx-S11-Unnamed_93
Caption: Supplementary tables  Click here for additional data file

Genes (9): PRIM2, GZMM, DCTPP1, GZMA, CDC45, PALB2, MYL9, ATP5PB, CDIPT
Column: thnov10p7002s2.xlsx-S11-Unnamed_94
Caption: Supplementary tables  Click here for additional data file

Genes (7): POLD1, MAD1L1, MBOAT7, DUT, ATP5MC1, RAD51C, RBP4
Column: thnov10p7002s2.xlsx-S11-Unnamed_95
Caption: Supplementary tables  Click here for additional data file

Genes (7): XRCC6, TYMS, POLD2, CXCR3, CUL1, ATP5MC2, PLN
Column: thnov10p7002s2.xlsx-S11-Unnamed_96
Caption: Supplementary tables  Click here for additional data file

Genes (8): LILRB1, SPOCK1, CCNB3, CDA, ATP5MC3, CD5, XRCC5, POLD3
Column: thnov10p7002s2.xlsx-S11-Unnamed_97
Caption: Supplementary tables  Click here for additional data file

Genes (8): TYMP, PRKDC, COL14A1, POLD4, ATP5PD, CDC14B, TNFRSF18, CD3D
Column: thnov10p7002s2.xlsx-S11-Unnamed_98
Caption: Supplementary tables  Click here for additional data file

Genes (8): LIG4, POLE, CD27, BTLA, ATP5ME, CDC14A, PNP, CRYAB
Column: thnov10p7002s2.xlsx-S11-Unnamed_99
Caption: Supplementary tables  Click here for additional data file

Genes (8): ATP5MF, XRCC4, AIM2, SIGLEC10, POLE2, CDC23, SRPX, DCK
Column: thnov10p7002s2.xlsx-S11-Unnamed_100
Caption: Supplementary tables  Click here for additional data file

Genes (8): DCTD, IL4I1, ADGRG5, CDC16, DCLRE1C, POLE3, ATP5MG, EML1
Column: thnov10p7002s2.xlsx-S11-Unnamed_101
Caption: Supplementary tables  Click here for additional data file

Genes (7): NHEJ1, ATP5PF, POLE4, KLRC4-KLRK1, RERG, TK2, TRAT1
Column: thnov10p7002s2.xlsx-S11-Unnamed_102
Caption: Supplementary tables  Click here for additional data file

Genes (8): PPP1R3C, RB1CC1, MT-ATP8, ELAPOR1, NUDT1, WDFY4, HDDC3, TK1
Column: thnov10p7002s2.xlsx-S11-Unnamed_103
Caption: Supplementary tables  Click here for additional data file

Genes (7): CCNB1, LAX1, ATP6V1A, ITK, DTYMK, PRUNE1, DUT
Column: thnov10p7002s2.xlsx-S11-Unnamed_104
Caption: Supplementary tables  Click here for additional data file

Genes (8): NUDT2, TNFRSF9, GZMK, ADCY1, CH25H, ATP6V1B1, CCND2, RRM2B
Column: thnov10p7002s2.xlsx-S11-Unnamed_105
Caption: Supplementary tables  Click here for additional data file

Genes (7): IDO2, POLB, CCND3, SIRPG, ADCY2, ATP6V1B2, HSPB8
Column: thnov10p7002s2.xlsx-S11-Unnamed_106
Caption: Supplementary tables  Click here for additional data file

Genes (7): ADCY3, ATP6V1C2, NELL2, CCNE1, PID1, NCF1, POLG
Column: thnov10p7002s2.xlsx-S11-Unnamed_107
Caption: Supplementary tables  Click here for additional data file

Genes (6): RUNX3, TTC28, CCNH, POLD1, ADCY4, ATP6V1C1
Column: thnov10p7002s2.xlsx-S11-Unnamed_108
Caption: Supplementary tables  Click here for additional data file

Genes (6): ATP6V1D, ADCY5, STON1, POLE, C1QC, PKMYT1
Column: thnov10p7002s2.xlsx-S11-Unnamed_109
Caption: Supplementary tables  Click here for additional data file

Genes (7): ADCY6, ATP6V1E2, ABCG2, SECTM1, PC, ADAMDEC1, SMC3
Column: thnov10p7002s2.xlsx-S11-Unnamed_110
Caption: Supplementary tables  Click here for additional data file

Genes (7): ADCY7, CCNB2, DENND1C, ATP6V1E1, ZSCAN18, REV3L, FCRL2
Column: thnov10p7002s2.xlsx-S11-Unnamed_111
Caption: Supplementary tables  Click here for additional data file

Genes (7): ATP6V1F, CCNE2, SCIN, HLA-DRB3, CD79A, MAD2L2, ADCY8
Column: thnov10p7002s2.xlsx-S11-Unnamed_112
Caption: Supplementary tables  Click here for additional data file

Genes (7): C14orf132, BUB3, ATP6V1G1, CD52, MS4A1, POLH, ADCY9
Column: thnov10p7002s2.xlsx-S11-Unnamed_113
Caption: Supplementary tables  Click here for additional data file

Genes (7): PTTG1, CD6, TNFRSF17, PIP4P2, ATP6V1G3, ADCY10, POLI
Column: thnov10p7002s2.xlsx-S11-Unnamed_114
Caption: Supplementary tables  Click here for additional data file

Genes (7): KIR3DL2, GUCY1A2, ESPL1, POLQ, ATP6V1G2, C1QB, WASF3
Column: thnov10p7002s2.xlsx-S11-Unnamed_115
Caption: Supplementary tables  Click here for additional data file

Genes (7): PAPLN, IRF4, CDK1, GUCY1A1, POLK, IL10RA, ATP6V1H
Column: thnov10p7002s2.xlsx-S11-Unnamed_116
Caption: Supplementary tables  Click here for additional data file

Genes (7): GUCY1B1, COLEC12, TCIRG1, POLL, FCRL5, CXCR6, CDC6
Column: thnov10p7002s2.xlsx-S11-Unnamed_117
Caption: Supplementary tables  Click here for additional data file

Genes (7): CD300LF, ATP6V0A2, SPOCD1, ACKR1, GUCY2C, POLM, CDC20
Column: thnov10p7002s2.xlsx-S11-Unnamed_118
Caption: Supplementary tables  Click here for additional data file

Genes (7): SH2D1A, CDC25A, POLN, TMEM150C, ATP6V0A4, CD19, GUCY2D
Column: thnov10p7002s2.xlsx-S11-Unnamed_119
Caption: Supplementary tables  Click here for additional data file

Genes (7): ATP6V0A1, RHOH, LY9, CDC25B, FEN1, RAI2, GUCY2F
Column: thnov10p7002s2.xlsx-S11-Unnamed_120
Caption: Supplementary tables  Click here for additional data file

Genes (6): TSPAN7, ATP6V0C, CD8A, NPR1, FAN1, CDC25C
Column: thnov10p7002s2.xlsx-S11-Unnamed_121
Caption: Supplementary tables  Click here for additional data file

Genes (7): NPR2, MRGPRF, TREX1, ATP6V0B, JCHAIN, JAKMIP1, CDC27
Column: thnov10p7002s2.xlsx-S11-Unnamed_122
Caption: Supplementary tables  Click here for additional data file

Genes (7): HMSD, ATP6V0D1, ABCA8, EXO1, PDE1A, CD38, RBX1
Column: thnov10p7002s2.xlsx-S11-Unnamed_123
Caption: Supplementary tables  Click here for additional data file

Genes (6): APTX, PDE1B, ATP6V0D2, DCANP1, CHIC1, GPR174
Column: thnov10p7002s2.xlsx-S11-Unnamed_124
Caption: Supplementary tables  Click here for additional data file

Genes (5): ATP6V0E1, NBEA, PDE1C, TFEC, ENDOV
Column: thnov10p7002s2.xlsx-S11-Unnamed_125
Caption: Supplementary tables  Click here for additional data file

Genes (6): SLFN12L, PDE2A, SLC6A8, UBE2A, FAM13C, ATP6V0E2
Column: thnov10p7002s2.xlsx-S11-Unnamed_126
Caption: Supplementary tables  Click here for additional data file

Genes (6): UBE2B, ARSL, SETBP1, ATP6AP1, PDE3A, FASLG
Column: thnov10p7002s2.xlsx-S11-Unnamed_127
Caption: Supplementary tables  Click here for additional data file

Genes (6): PDE3B, LDOC1, RAD18, CATSPER1, ATP4A, THEMIS
Column: thnov10p7002s2.xlsx-S11-Unnamed_128
Caption: Supplementary tables  Click here for additional data file

Genes (6): FYB1, IFI27, PDE5A, TMEM100, ATP4B, SHPRH
Column: thnov10p7002s2.xlsx-S11-Unnamed_129
Caption: Supplementary tables  Click here for additional data file

Genes (5): CLEC6A, HLTF, PDE6A, ATP12A, PLA2G2D
Column: thnov10p7002s2.xlsx-S11-Unnamed_130
Caption: Supplementary tables  Click here for additional data file

Genes (5): PRICKLE2, PDE6B, PPA2, EPSTI1, RNF168
Column: thnov10p7002s2.xlsx-S11-Unnamed_131
Caption: Supplementary tables  Click here for additional data file

Genes (6): PDE6C, SIGLEC1, PPA1, MZB1, TSPAN18, SPRTN
Column: thnov10p7002s2.xlsx-S11-Unnamed_132
Caption: Supplementary tables  Click here for additional data file

Genes (5): FABP4, RNF8, LHPP, PDE6D, CTLA4
Column: thnov10p7002s2.xlsx-S11-Unnamed_133
Caption: Supplementary tables  Click here for additional data file

Genes (5): MAP4K1, ARHGEF26, RNF4, PDE6G, CR2
Column: thnov10p7002s2.xlsx-S11-Unnamed_134
Caption: Supplementary tables  Click here for additional data file

Genes (5): POU2AF1, UBE2V2, ERICH5, PYHIN1, PDE6H
Column: thnov10p7002s2.xlsx-S11-Unnamed_135
Caption: Supplementary tables  Click here for additional data file

Genes (5): PLAAT4, IGLL5, H2AX, PDE10A, BEX2
Column: thnov10p7002s2.xlsx-S11-Unnamed_137
Caption: Supplementary tables  Click here for additional data file

Genes (5): PPP1R14A, TIFAB, ICOS, PDE11A, CHAF1A
Column: thnov10p7002s2.xlsx-S11-Unnamed_138
Caption: Supplementary tables  Click here for additional data file

Genes (5): BLK, CD5, SETMAR, FGF13, ADSS1
Column: thnov10p7002s2.xlsx-S11-Unnamed_139
Caption: Supplementary tables  Click here for additional data file

Genes (5): AMPD3, RECQL4, CCDC80, TNFRSF13B, IL2RA
Column: thnov10p7002s2.xlsx-S11-Unnamed_142
Caption: Supplementary tables  Click here for additional data file

Genes (5): AMPD1, REEP1, ATM, ZNF80, SCIMP
Column: thnov10p7002s2.xlsx-S11-Unnamed_143
Caption: Supplementary tables  Click here for additional data file

Genes (5): DPP6, PLAC9, DCLRE1A, BIRC3, ADK
Column: thnov10p7002s2.xlsx-S11-Unnamed_144
Caption: Supplementary tables  Click here for additional data file

Genes (5): RGN, KLRK1, CA12, ADA2, PRPF19
Column: thnov10p7002s2.xlsx-S11-Unnamed_147
Caption: Supplementary tables  Click here for additional data file

Genes (5): TLR8, AK7, RECQL, CLDN11, LGALS2
Column: thnov10p7002s2.xlsx-S11-Unnamed_148
Caption: Supplementary tables  Click here for additional data file

Genes (5): AK4, PIK3AP1, ANK2, RECQL5, FCRL1
Column: thnov10p7002s2.xlsx-S11-Unnamed_149
Caption: Supplementary tables  Click here for additional data file

Genes (5): AK5, ZNF831, HELQ, AMPD1, ESRRG
Column: thnov10p7002s2.xlsx-S11-Unnamed_150
Caption: Supplementary tables  Click here for additional data file

Genes (5): AK2, SYNC, RDM1, TASL, PAX5
Column: thnov10p7002s2.xlsx-S11-Unnamed_151
Caption: Supplementary tables  Click here for additional data file

Genes (5): SFRP1, SPIB, MDC1, SUSD3, AK8
Column: thnov10p7002s2.xlsx-S11-Unnamed_154
Caption: Supplementary tables  Click here for additional data file

Genes (5): RAD1, HMCN1, GZMK, AK6, CXCR5
Column: thnov10p7002s2.xlsx-S11-Unnamed_155
Caption: Supplementary tables  Click here for additional data file

Genes (5): TCEAL7, TSHR, RAD9A, GZMH, AK3
Column: thnov10p7002s2.xlsx-S11-Unnamed_156
Caption: Supplementary tables  Click here for additional data file

Genes (5): ENTPD2, KLRD1, VPREB3, OGN, HUS1
Column: thnov10p7002s2.xlsx-S11-Unnamed_157
Caption: Supplementary tables  Click here for additional data file

Genes (5): TTC24, PDE4A, FILIP1, CHEK2, COL22A1
Column: thnov10p7002s2.xlsx-S11-Unnamed_160
Caption: Supplementary tables  Click here for additional data file

Genes (5): BTLA, TP53BP1, PDE4C, ANKRD6, CCNI2
Column: thnov10p7002s2.xlsx-S11-Unnamed_162
Caption: Supplementary tables  Click here for additional data file

Genes (5): PDE7B, MYH7, LTB, CLK2, ARMCX4
Column: thnov10p7002s2.xlsx-S11-Unnamed_165
Caption: Supplementary tables  Click here for additional data file

Paper: PMC7295060 (part 2 of 2)
